Source: Rummagene, which extracts columns of genes from supplementary tables. Genes are given as human symbols even where the study used another organism, and not in the table's order.

Genes (14): CYP2A6, GSTM2, CYP3A4, GSTP1, CYP3A5, CYP1A1, DHFR, CYP2C9, CYP2B6, CYP1B1, CYP2D6, ABCB1, GSTM1, MTHFR
Column: 10552_2013_237_MOESM1_ESM.xls-Sheet1-Unnamed_1; 10552_2013_237_MOESM3_ESM.xls-FAC_FEC-Unnamed_1; 10552_2013_237_MOESM2_ESM.xls-cmf-Unnamed_1
Caption: Supplementary material 1 (XLS 51 kb)

Paper: PMC3709075
